Source: Rummagene, which extracts columns of genes from supplementary tables. Genes are given as human symbols even where the study used another organism, and not in the table's order.

Genes (7): EPPK1, PIK3CA, MAP3K1, CDH1, TBX3, ARID1A, MLH3
Column: 12859_2019_Article_3148.nxml--Unnamed_4

Paper: PMC6839069
